Paper: PMC7786992
Source: Rummagene, which extracts columns of genes from supplementary tables. Genes are given as human symbols even where the study used another organism, and not in the table's order.

Column: 13287_2020_2080_MOESM1_ESM.docx-1-Passage
Caption: of the 38 human livers are provided in the supplement. Mean donor age was 50.**2**  Additional file 1
Genes (5): PECAM1, ITGB1, PTPRC, NT5E, THY1
